Source: Rummagene, which extracts columns of genes from supplementary tables. Genes are given as human symbols even where the study used another organism, and not in the table's order.

Genes (8): SIAH2, PEPD, CMIP, ADIPOQ, KNG1, GNL3, TMEM207, CCDC92
Column: Table1.DOCX-0-Nearby_Gene
Caption: Click here for additional data file

Paper: PMC9360570
